Source: Rummagene, which extracts columns of genes from supplementary tables. Genes are given as human symbols even where the study used another organism, and not in the table's order.

Genes (11): PRICKLE1 TBC1D4 SCNN1A NINJ2 EDN1 ATP1A2 NOS1AP GJB5 ICAM1 ACE DBH
Column: v1.xml-Table_3-Unnamed_0

Genes (5): ATP1A2 NPPA ADM NOS3 ATP1B1
Column: v1.xml-Table_4-Unnamed_0

Paper: PMC4189974
